Gene lists read by software from the paper's tables and supplementary files (Rummagene). Names were converted to human gene symbols, whatever the organism studied; row order is not kept.

Genes (335): VPS50 CALU KCNC4 MMP14 GSTK1 DHX58 CYP4F3 LRRC61 KRT16 LGALS9 UPK3B ZNF212 GJB5 SYT8 SMTNL2 APOL3 CLDN3 NCMAP SLCO3A1 REPIN1 MEIS2 NEURL1B ARHGEF35 CAPZA2 CHST4 SRRM3 ARF5 LOXL4 HTR1D CRCP ADRA2C SDCBP2 TMEM248 MDM2 DEF6 MCAM TRIP6 HRCT1 HYI CAV2 KRT15 GLIS3 BAIAP2L1 INHBB USP18 APOL1 ALPP TNFSF12 SLC25A40 CAMK2N2 FSTL3 CLDN12 SFN ADAMTSL4 FAR2 MBLAC1 KLK7 RAB6B BCL7B APOBEC3G SPEG EPHB4 MAN2B1 KRT32 CD82 GCC1 SLC27A6 MAPK8IP2 BCL2L15 KRT7 ALDH4A1 SCNN1A ELF3 IFIT3 MUC3A COL17A1 AGAP3 BDNF PACSIN1 PSMB9 SRI INAVA AOPEP SLC43A2 PRRT4 ARF6 TSPAN33 CTSD HOXB8 FAM3C TAPBP MGAT5B DNAJB6 RPS6KA5 KRT83 CDIN1 KCP CREG2 SACK1A CKMT1A IFI35 UNC13D LYNX1 AGFG2 ZNHIT1 SH3RF2 SLC12A9 DNAJC30 ADIRF CASTOR2 ARL4C FA2H ANKRD2 MISP LIMK1 TGFBR3 LRCH4 GJB4 ZC3HAV1 SEMA3B TMEM270 PLEKHG4B ARHGEF5 LIPG EPHB6 PAX2 GNB2 DMTN TSC22D4 DOK7 OAS1 SACK1E RBKS PRKRIP1 PDGFC LOXL2 NPTXR MST1R CDA ZKSCAN5 OAS2 CALD1 ABHD11 PRDM11 SECTM1 ORMDL2 BCAP29 LGI3 CBFA2T3 ADCK2 NUB1 SMO HSPB1 ANXA8 NDUFA5 HIP1 ATP6V0E2 KLK1 DBP CCDC74A PARP9 BST2 TBL2 KRTAP3-1 RABGEF1 LMBR1 KLK11 MBOAT2 SULT2B1 BIK GALNT11 ZBTB42 DTX2 NES CPSF4 MLXIPL ZYX DENND5B DENND2A PLAAT3 CRABP2 WNT7B PRKAG2 IFT22 CRACDL UNC5A PDIA4 ZNF365 RHEB TTC22 CLCN1 MOSPD3 TRIM45 ALDH3B1 PDZD8 TBC1D2 XAF1 ZNF746 DPP4 EPPK1 SULF2 PAPSS2 CDH22 ABCA12 SYBU ACHE NHERF2 LSP1 HERC6 FLNC PLXNB3 A4GALT AQP3 PARP10 CDK5 ARPC1B METTL27 NLRC5 KRT13 BRI3 HOXB2 SAMHD1 PARP12 POR CLDN4 ADSS1 CHST11 CPLX1 MYO5B TSPAN15 CLMN KRT19 EPN3 IRF5 TNFAIP2 SLC37A1 IMPDH1 PTAFR TTC7A CNP SLC2A6 TMEM120A DGAT1 LIMS2 PLCB2 TPST1 C1QL1 C19orf33 SYPL1 PLCD3 CAV1 DYNC2I1 STING1 EXOC4 PLEKHS1 ERLN AKR1B1 DKK1 CUX1 HCN2 SND1 PRKD2 KLHDC7A VKORC1L1 TIPE3 TRAPPC14 HMCN2 MSLN PSME2 CLIP2 KRT8 CMPK2 KLK10 MDK HOXC4 DHRS2 UBE2H FADS2 NYAP1 PPARG LLGL2 MINDY1 F3 PLEKHD1 PODXL MUC1 RBM48 OPLAH MKLN1 TPGS1 KCNH2 LIMD2 DDX60 ALOX5 RXRA GTF2IRD2B EPSTI1 PHYHIP HSD3B7 FASTK XRCC4 TES HOXB6 CATSPERQ KLK8 SYTL2 TMEM37 EPS8L3 UCP2 RAMP1 LY6D RAB3D ETV7 GATA2 MYH14 MKRN1 GCHFR KLK5 WTIP PHF11 CYP4F12 PTGES IGFBP6 ORAI2 COL12A1 SLC22A31 KLK6 PADI2 MDFIC TCAF1 NMI PMPCB TSPAN12 HNF4G ROGDI
Column: mmc10.xlsx-Shared_between_2D_3D-Unnamed_9

Paper: PMC12230241 (part 3 of 3)
